Gene lists read by software from the paper's tables and supplementary files (Rummagene). Names were converted to human gene symbols, whatever the organism studied; row order is not kept.

Genes (557): AAAS ABCB7 ABCD3 ABHD10 ABHD5 ACAA1 ACAA2 ACAD9 ACADM ACADSB ACADVL ACAT1 ACO2 ACOT9 ACSL1 ACSL3 ACSL5 ACTN1 ACTR2 ACTR3 ADGRE5 ADPGK AFG3L2 AGK AGPS AIFM1 AK2 AK3 ALCAM ALDH18A1 ALDH3A2 ANTXR2 AP2M1 APMAP ARFGAP1 ARL6IP5 ARPC1B ARPC2 ARPC4 ASPH ATAD1 ATAD3A ATAD3B ATL2 ATL3 ATP1A1 ATP1B1 ATP1B3 ATP2A2 ATP5F1A ATP5F1B ATP5F1C ATP5F1D ATP5PB ATP5PD ATP5PO ATP6AP1 ATP6V0A1 ATP6V0D1 AUP1 B2M BCAP31 BCAT2 BCS1L BOP1 BPNT2 BSG C1QBP CALM3 CALR CALU CANX CAPZA1 CAPZA2 CAPZB CAT CAV1 CAVIN1 CAVIN2 CCDC47 CCDC51 CCNB1 CD151 CD276 CD44 CD47 CD59 CDK5RAP3 CERS2 CKAP4 CLNS1A CLPB CLPTM1 CLPTM1L CLPX COL8A1 COLGALT1 COMT CORO1C COX5B CPOX CPT2 CRTAP CS CTNNB1 CTSA CTSC CTSD CYB5A CYB5B CYB5R3 CYC1 CYCS CYP51A1 DAP3 DARS2 DBN1 DDOST DDRGK1 DDX18 DDX21 DDX47 DDX50 DECR1 DHCR24 DHCR7 DHX15 DKC1 DLAT DLD DLST DNAJA3 DNAJB11 DNAJC11 DNASE1L1 DPM1 ECH1 ECHS1 EFHD2 EIF6 ELAVL1 ELOVL1 EMC1 EMC3 EMD EPHA2 EPHX1 ERGIC1 ERGIC3 ERLIN1 ERLIN2 ERMP1 ERO1A ERP29 ERP44 ESYT2 ETFA ETFB F3 FAF2 FASTKD2 FASTKD4 FBL FH FKBP10 FKBP9 FLOT1 FLOT2 FUS GAA GALNT2 GANAB GBA1 GFM1 GGH GGT5 GLB1 GLS GLUD1 GNA11 GNAI2 GNAI3 GNAS GOLT1B GOT2 GPD2 GPX8 GRPEL1 H1-2 H2AZ2 H2BC13 H4C1 HACD2 HACL2 HADH HADHA HADHB HCCS HEXB HLA-A HM13 HMOX2 HNRNPA0 HNRNPA1 HNRNPA2B1 HNRNPA3 HNRNPAB HNRNPC HNRNPD HNRNPDL HNRNPH3 HNRNPL HNRNPR HSD17B10 HSD17B12 HSD17B4 HSDL2 HSP90B1 HSPA5 HSPA9 HSPD1 HSPE1 HTRA1 IARS2 IDH2 IDH3A IDH3B IKBIP IL13RA2 IL1RAP ILF2 ILF3 IMMT ITGA3 ITGB1 ITGB5 JUP KDELR1 KDELR2 KHDRBS1 KIAA2013 LAMP2 LAS1L LBR LETM1 LGALS1 LGALS3BP LIMA1 LMAN1 LMAN2 LMNA LMNB1 LMNB2 LONP1 LPCAT1 LRRC59 LRRC8A LSS MAGED1 MAOA MAVS MBOAT7 MCCC2 MDH2 ME2 MFN1 MGST1 MGST3 MICAL2 MLEC MME MMUT MOGS MPDU1 MPZL1 MRPL37 MRPL4 MRPS18B MRPS2 MRPS22 MRPS27 MRPS30 MRPS34 MRPS9 MT-CO2 MTCH2 MTDH MTHFD1L MTHFD2 MTPAP MVP MYO1D NCEH1 NCLN NDUFA13 NDUFS1 NDUFS2 NDUFS3 NDUFV1 NIFK NLN NNT NOA1 NOC2L NOC4L NOL11 NOLC1 NOP56 NOP58 NPTN NRP1 NSDHL NSF NT5E NUCB1 NUP43 NUP85 NUP93 NXF1 OAT OCIAD2 OGDH OPA1 ORC3 OXCT1 P3H1 P4HA1 P4HA2 P4HB PARP12 PARP9 PC PCYOX1 PDE12 PDHA1 PDHB PDIA3 PDIA4 PDIA6 PES1 PGAM5 PGRMC1 PGRMC2 PHB1 PHB2 PI4K2A PIGK PIGS PIGT PLD3 PLEC PLOD1 PLOD2 PLOD3 PLP2 PMPCA PMPCB PMVK PNPT1 POFUT1 POLDIP2 PON2 POR PPA2 PPIB PPIC PPP1CC PRDX3 PRDX4 PREB PRKCD PRKCSH PRNP PROCR PRORP PSAP PTCD3 PTGES2 PTGS1 PTPN1 PTRH2 PUM3 PVR PYCR1 PYCR2 QSOX2 RAB10 RAB11FIP1 RAB12 RAB14 RAB18 RAB1A RAB1B RAB2A RAB32 RAB34 RAB7A RALA RALY RAP1B RBM14 RBM39 RBMX RCC1 RCL1 RCN1 RETSAT RFTN1 RHOA RHOT2 RNPS1 RP2 RPL10 RPL24 RPL31 RPL7L1 RPN1 RPN2 RPS18 RPS23 RPS24 RPS26 RPS4X RPS8 RSL1D1 RTN4 SACM1L SAMM50 SCAMP2 SCAMP3 SCARB1 SCARB2 SCCPDH SCD SCFD1 SDHA SEC11A SEC22B SEC61A1 SEC63 SERPINE1 SERPINH1 SF3B4 SFPQ SFXN1 SFXN3 SGPL1 SHMT2 SLC16A3 SLC1A5 SLC25A1 SLC25A10 SLC25A11 SLC25A12 SLC25A13 SLC25A24 SLC25A3 SLC25A5 SLC25A6 SLC29A1 SLC2A1 SLC30A1 SLC35E1 SLC38A1 SLC38A2 SLC3A2 SLC44A1 SLC7A1 SLC7A5 SNRPD1 SNTB2 SNU13 SNW1 SOAT1 SOD2 SPART SPCS2 SPNS1 SQOR SRPRA SRPRB SRPX SSBP1 SSR1 SSR4 STOML2 STT3A STT3B STX12 STX7 STXBP3 SUCLA2 SUCLG1 SUCLG2 SUN2 SURF4 SYNPO SYPL1 TAP1 TAP2 TAPBP TBL2 TBL3 TECR TFRC TGFBI TIMM44 TIMM50 TM9SF2 TM9SF3 TMCO1 TMED10 TMED7 TMED9 TMEM165 TMEM214 TMEM33 TMEM43 TMPO TMTC3 TMX1 TMX2 TMX3 TMX4 TNC TOMM40 TOMM70 TOR1AIP1 TPD52L2 TRA2B TRAM1 TRAP1 TRMT10C TUFM TXNDC5 UBA52 UBXN4 UFL1 UQCRC1 UQCRC2 UQCRFS1 UTP15 UTP4 UTP6 VAPA VAPB VDAC1 VDAC2 VDAC3 VIM WDR1 WDR12 WDR3 WDR43 ZFYVE1 ZMPSTE24 ZNF326
Column: aba7803_Table_S1.xlsx-Sheet1-Unnamed_1
Caption: Table S1

Genes (12): RAB10 RAB11A RAB14 RAB18 RAB1A RAB27A RAB2A RAB5A RAB6A RAB7A RAB8A RAB9A
Column: aba7803_Table_S3.xlsx-Cherry-pick_siRNA_Library_Plate-Unnamed_4
Caption: Table S3

Genes (18): RAB10 RAB12 RAB13 RAB14 RAB18 RAB1A RAB1B RAB21 RAB23 RAB32 RAB34 RAB35 RAB5A RAB5B RAB5C RAB6A RAB7A RAB8A
Column: aba7803_Table_S2.xlsx-Rab_proteins-Unnamed_1
Caption: Table S2

Paper: PMC7793588
